Paper: PMC9474728
Gene lists read by software from the paper's tables and supplementary files (Rummagene). Names were converted to human gene symbols, whatever the organism studied; row order is not kept.

Column: Table2.XLS-Sheet1-Target_name
Caption: Click here for additional data file
Genes (149): ABCB1, ABCB11, ABCC1, ABCC2, ABCG2, ACACA, ACACB, ACLY, ACO2, ACVR1, ADAM17, AKR1B1, AKR1C2, ALB, ANG, APOM, AR, ASS1, ATP1A1, ATP1A2, ATP1A3, BAX, BCAT1, BCL2, BCL2A1, BGN, BHMT, C8G, CASP3, CELA1, CHRM1, CHRM2, CHRM3, CHRM4, CHRM5, CMA1, CNP, CPOX, CS, CTDSP1, CTSD, CYP11A1, CYP1A1, CYP3A4, DDAH1, DDX39B, DNMT1, ENPP6, F2, FABP4, FAS, FASN, FDFT1, FDX1, FGF1, FGF2, FOS, FST, FYN, GABRA1, GALNS, GLUD2, GNAI1, GNE, GNMT, GSK3B, HDC, HGS, HPSE, HTR3A, IDH1, IDH2, IDH3A, IDH3B, IDH3G, IFNG, IL1B, IL4, IL4I1, ITK, KRAS, LTC4S, MAPT, MBNL1, MBNL3, MDH2, MDM2, MDM4, MIF, MMP9, MSTN, MTCP1, NAGS, NCF2, NDUFAB1, NOD1, NOS1, NOS2, NOS3, NR3C1, OTC, OXSM, PCK2, PDE5A, PGAM1, PITRM1, PLAU, PNPT1, PPARG, PPIF, PPP1R3A, PRKAG2, PROZ, PTGS2, PTPN1, RB1, RBL2, REN, RGS4, RNASE4, RNASEH1, RPS27A, RTN4IP1, S100A12, S100A8, S100A9, SELE, SERPINA1, SERPINA10, SERPINA5, SERPINC1, SLC25A1, SLCO4C1, SMPD2, SPEG, SRC, SRD5A1, SREBF2, STAT1, STAT2, STAT3, TNF, TP53, TPI1, UBA52, UBB, VDR, VEGFA, YWHAH
